Paper: PMC5688663 (part 6 of 8)
Source: Rummagene, which extracts columns of genes from supplementary tables. Genes are given as human symbols even where the study used another organism, and not in the table's order.

Column: 13059_2017_1349_MOESM3_ESM.xlsx-xCell_signatures_txt-Unnamed_85
Caption: and innate immunity cells, hematopoietic progenitors, epithelial cells, and extracellular matrix cells (Additional file **3**)  The 489 cell type gene signatures. (XLSX 417 kb)
Genes (75): ACSBG1, ADAMDEC1, ADAMTS2, ADIPOQ, ANP32B, ASB4, B4GALT3, BAG2, CLPP, COL14A1, COPS8, CROCC, CSTF2T, DAP3, DCAF7, DNAJC13, DNASE2B, DYNC2I1, EDF1, FGL2, GIMAP4, GRAP2, HES2, HSPB7, INSR, ITIH2, ITM2A, KHK, KLHL26, KNG1, LRRC8E, LYPLA1, MAOB, MAP3K6, MAPK10, MFN1, MS4A6A, MT1G, N4BP3, NBAS, NID2, NOL7, NUP188, NUP85, PDIA6, POU1F1, PSTPIP1, QKI, RAB3GAP1, RACGAP1, RCN3, RNF7, SCG3, SDC2, SEMA6C, SF3B2, SFRP4, SIX5, SLC25A24, SLC8A1, SOS1, SPG21, STAT1, TMEM161A, UBAP2L, UNC5C, USP15, VPS35, WASHC5, XPNPEP1, YIF1B, ZDHHC3, ZMAT4, ZNF444, ZPBP

Column: 13059_2017_1349_MOESM3_ESM.xlsx-xCell_signatures_txt-Unnamed_86
Caption: and innate immunity cells, hematopoietic progenitors, epithelial cells, and extracellular matrix cells (Additional file **3**)  The 489 cell type gene signatures. (XLSX 417 kb)
Genes (75): ABCA6, ADAM20, ADAM21, ADCK2, ARHGEF12, ATG3, AURKA, CALCOCO2, CD101, CDC37, CHD1L, CLDN14, CNIH4, DDX25, DMAC2, EPPK1, ESRP1, ESS2, ESYT1, FARS2, FBXO40, FXR1, GMNN, GTF2H5, HEATR1, HNRNPA0, ITIH2, ITIH3, KLKB1, LAX1, LBP, LILRA1, LSG1, LY86, MAT1A, MORF4L2, MS4A4A, MT1M, MYH13, MYOZ1, NCR1, NECAP2, NOP16, NRBP1, OLAH, OTOF, PCDHGA9, PGAP1, PPEF2, PTPRR, RAMP3, RAP1GAP2, SART3, SEC16A, SEMA3E, SIX1, SLC14A1, SNAP25, SOX13, SPAG7, STAB1, STAT5A, STK25, TMEM184C, TNFRSF12A, TRAF3IP3, TRIM32, TUBG2, TXNDC9, UBA2, UNG, WDR45, XYLT1, ZBTB17, ZNF211

Column: 13059_2017_1349_MOESM3_ESM.xlsx-xCell_signatures_txt-Unnamed_87
Caption: and innate immunity cells, hematopoietic progenitors, epithelial cells, and extracellular matrix cells (Additional file **3**)  The 489 cell type gene signatures. (XLSX 417 kb)
Genes (69): AHNAK, ARHGEF12, ARL2BP, BTBD7, CABP1, CHFR, CTR9, CUL1, EIF4E2, EPN3, EXOC1, GANAB, GLRX2, GRAP2, IFI44, ITIH3, KCNJ8, KCNQ4, KLF15, KNG1, LAPTM4A, LCAT, LMTK1, LONRF3, MBL2, MORC2, MRC2, MS4A4A, MTTP, MYOZ2, NECAP2, NUP210, NUSAP1, OGFR, PABPC4, PACS1, PCGF3, PRDM11, PREB, PREPL, PRKACG, PROZ, PVALB, RAD50, RANBP3, RGS19, RGS6, RNF220, SEC61B, SEMA6B, SLC12A8, SLC22A3, SNCG, SNED1, SPARC, SPATA7, SPOCK3, STX3, TMEM50A, TMPO, TREH, UBE2D4, UFC1, USP34, USP39, UXT, VPREB1, ZC3H7B, ZNF614

Column: 13059_2017_1349_MOESM3_ESM.xlsx-xCell_signatures_txt-Unnamed_88
Caption: and innate immunity cells, hematopoietic progenitors, epithelial cells, and extracellular matrix cells (Additional file **3**)  The 489 cell type gene signatures. (XLSX 417 kb)
Genes (71): ABCB9, AHSP, AKAP13, ASCC3, ATG5, ATP6V1D, ATXN10, BAIAP3, C5orf15, CAMSAP1, CLPB, CPAP, CROCC, DCTN2, DERA, DNAJC13, DPYSL4, FBP2, FBXO9, FNDC3A, GFPT2, GLT8D1, GREM1, ISG15, KHK, KLRG1, KNG1, LBP, LGALS4, LILRB2, LMBR1L, LRPPRC, LYPLA1, MACROH2A1, MIOS, MT1G, MYLK, OTOF, PCDHGB5, PKNOX2, PKP4, PRL, PRND, PTGES3, RAB3A, RGS9, RRP1, RWDD2B, SEC61A1, SKIC3, SLAMF8, SLC25A36, SORL1, SPP1, ST8SIA3, TAGLN, TAP1, TCF25, TIMM17A, TMEM40, TMEM59, TOR1AIP1, TRAPPC2L, TREM2, TSEN34, URB2, USP1, VPS54, ZNF174, ZNF34, ZNF592

Column: 13059_2017_1349_MOESM3_ESM.xlsx-xCell_signatures_txt-Unnamed_89
Caption: and innate immunity cells, hematopoietic progenitors, epithelial cells, and extracellular matrix cells (Additional file **3**)  The 489 cell type gene signatures. (XLSX 417 kb)
Genes (70): ANKRD1, ANO2, API5, ATF6, ATP6V1H, BAG3, CAMK1G, CARM1, CARS2, CASZ1, CDC123, CNOT1, CTDSP1, DLGAP5, DTL, FERMT1, GPRC5B, GREB1, HDHD5, HS3ST3A1, HTATIP2, ICMT, IFT46, KALRN, KCTD2, KIF23, KLKB1, LCAT, LECT2, LUC7L3, MADCAM1, MAN1A1, MAPK12, METAP2, MPHOSPH6, MT1M, NDUFAF1, NNMT, NR2F1, OTUD4, PAPOLA, PITPNB, POMT2, PPM1F, PRDM11, PSMD14, RGS7, RNF11, RTN3, SCARF1, SCGN, SEC14L5, SLC13A2, SLC35B1, SLC49A3, SST, STK25, STMN4, SYP, TBX2, TOMM20, TREM2, TREX1, UPF2, URB2, VPS35L, WDR41, ZBTB16, ZBTB39, ZFTA

Column: 13059_2017_1349_MOESM3_ESM.xlsx-xCell_signatures_txt-Unnamed_90
Caption: and innate immunity cells, hematopoietic progenitors, epithelial cells, and extracellular matrix cells (Additional file **3**)  The 489 cell type gene signatures. (XLSX 417 kb)
Genes (69): ADCK2, ALDH1A2, BTBD1, CD93, CDIPT, CLEC10A, CLPP, CNKSR1, CUL7, DENND1A, DLEC1, DNAI1, EDC4, EDIL3, ENOSF1, GAR1, GIPC1, GNG13, HRH4, HSD17B12, INTS15, KAT5, KCNQ4, KCTD5, KDELR2, KIF14, KIF17, KNG1, KRT75, LGALS4, LMCD1, LMOD1, MAST1, MT1F, MTCH1, MTTP, MYO16, MYOZ1, NCAPG2, NCOR2, NRBF2, ORM1, PKNOX2, PNMA2, POGK, PRPF18, RASL12, RGS16, SCN7A, SEMA6B, SF3A1, SLC2A9, SLC66A1, SNPH, SNX17, SPAG8, SUB1, TAC1, TAGLN, TCN1, TFPI, TOP3B, UBXN2B, YIPF4, ZBTB39, ZFYVE16, ZMPSTE24, ZNF174, ZNF471

Column: 13059_2017_1349_MOESM3_ESM.xlsx-xCell_signatures_txt-Unnamed_91
Caption: and innate immunity cells, hematopoietic progenitors, epithelial cells, and extracellular matrix cells (Additional file **3**)  The 489 cell type gene signatures. (XLSX 417 kb)
Genes (68): ACBD3, ACTR1B, ARPC2, BCKDK, C11orf58, CAMKK2, CCL21, CDCA8, CER1, COL5A3, COMMD8, CRYZL1, DCTN2, DDX27, DENR, DSTN, EMID1, GDF5, GIT2, GNLY, GPR107, GPR37L1, HAMP, HAUS2, IPO7, IQSEC2, LBP, LILRA5, LIPC, LRRC17, LSR, LYVE1, MAN1A1, MAPK8IP3, MCF2L2, MLH3, MT1G, MTCH1, MYLK, MYOF, NMUR1, NUDT9, OTC, POPDC2, PTP4A2, RAB25, RIC8A, RNF144A, RORA, SEC62, SGSM2, SKIC3, SLC66A1, STAP1, TAF1B, TAX1BP1, TBL1X, TGM2, TIMM17A, TLK1, TLR1, TM6SF1, TMEM109, TRPC4AP, TSEN34, ZBTB6, ZDHHC3, ZNF771

Column: 13059_2017_1349_MOESM3_ESM.xlsx-xCell_signatures_txt-Unnamed_92
Caption: and innate immunity cells, hematopoietic progenitors, epithelial cells, and extracellular matrix cells (Additional file **3**)  The 489 cell type gene signatures. (XLSX 417 kb)
Genes (69): ALDH6A1, AMOTL2, ARFRP1, ARL8B, BTN3A3, CCR2, COMMD8, CXCR6, DCLRE1B, DIPK2B, DLEC1, DNASE2B, EIF2AK1, FANCI, FXYD7, GPR68, H2BC17, HIBCH, HNRNPA0, HPS6, HTATIP2, JMJD6, LAPTM4A, LCAT, LILRB1, LONRF3, MAN1A1, MIIP, MLLT11, MRPL20, MT1X, MTCH2, NGLY1, NNMT, NOC2L, PAH, PICK1, PITRM1, PLK4, PSTPIP1, PWP1, RAD50, RHOF, RNPS1, RTN1, S100A14, SEMG2, SNUPN, SOCS3, STAB1, STK16, TBL2, TBXAS1, TECPR2, THY1, TMEM185B, TMEM33, TMPRSS11D, TNFRSF12A, TSPAN7, TYR, UBXN4, USP15, WDR41, YAP1, ZEB2, ZFAND3, ZNF675, ZNHIT1

Column: 13059_2017_1349_MOESM3_ESM.xlsx-xCell_signatures_txt-Unnamed_93
Caption: and innate immunity cells, hematopoietic progenitors, epithelial cells, and extracellular matrix cells (Additional file **3**)  The 489 cell type gene signatures. (XLSX 417 kb)
Genes (65): ABI2, ACTR1B, AHSA1, ARPC1A, ARPP21, CBX3, CD300C, CDIPT, CERT1, CIAO1, CLPP, COPS6, CUL7, DLK2, FARP2, FOXD3, GIPC1, HDAC7, HJURP, HNF1B, IL20RA, JMJD6, KLHL26, KLRG1, LECT2, LY86, MAOB, MBOAT7, MMRN2, MORC1, MRPL3, MS4A4A, MT1F, MTMR14, MXRA8, MYL9, NECAP2, NR2E3, NSUN3, OPA3, ORM1, PKNOX2, PLA2G6, PRKD2, RRS1, RUVBL1, RYR2, SCFD1, SEC22A, SERPINA5, SF3B2, SI, SIGLEC7, SPAG9, SYNPO2L, TIMP1, TMEM127, TMEM59, TMEM70, TMSB15A, TRPC3, TTC27, TYRP1, ZC3H15, ZNF768

Column: 13059_2017_1349_MOESM3_ESM.xlsx-xCell_signatures_txt-Unnamed_94
Caption: and innate immunity cells, hematopoietic progenitors, epithelial cells, and extracellular matrix cells (Additional file **3**)  The 489 cell type gene signatures. (XLSX 417 kb)
Genes (64): ACTR10, ARFRP1, ARL8B, ATP6V1D, BFSP2, C1orf116, CALCOCO2, CBX6, CD101, CD96, CHD9, CUL7, CUX2, ESS2, ESYT1, FAM124B, FRS3, GORASP1, HDHD5, HPS6, IGF2BP3, LGALS4, LILRA1, LRRN3, LSM1, MAT1A, MCM10, MT1G, NCKAP1, NIT2, NPTN, NR2F1, OBSCN, OLAH, OTC, PCK1, PCSK6, PJA2, RAB35, RBM34, RCN3, SCN1A, SEC63, SLC5A4, SNX5, SPON2, SSNA1, STAM2, STMN2, TIMP2, TMEM147, TMSB10, TRAPPC3, TRIM10, TTC23, UBA7, UBE2D4, UBE2Z, UBXN6, WDR11, WDR12, WWP2, XYLB, ZNF208

Column: 13059_2017_1349_MOESM3_ESM.xlsx-xCell_signatures_txt-Unnamed_95
Caption: and innate immunity cells, hematopoietic progenitors, epithelial cells, and extracellular matrix cells (Additional file **3**)  The 489 cell type gene signatures. (XLSX 417 kb)
Genes (65): ABCB1, ADAMTS12, AIPL1, ALPK3, AP1M2, ARMH3, ASPN, ATP6V1H, BTN2A1, CENPN, CLEC5A, COLQ, ECPAS, ERG28, GRAP2, HSPB7, HTATIP2, IPO7, IRS4, KCMF1, KCNAB1, KIF17, KLRG1, LILRB1, LILRB3, LIPC, LYVE1, MAP3K13, MBL2, MMP28, MRPS28, MT1X, MYCT1, NAALADL1, OSBPL11, PABPC4, PAH, PCK1, PGRMC1, PLXNC1, POSTN, RABGEF1, RGS19, RRP1B, SCN2A, SEC61A1, SF3B4, SIGLEC8, SLC38A7, SLC5A5, SPATA7, STUB1, SUSD4, TGFB1I1, TMEM115, TNIP2, TNS1, TOM1L2, VGF, XPOT, YKT6, ZC3H15, ZFTA, ZKSCAN3, ZMPSTE24

Column: 13059_2017_1349_MOESM3_ESM.xlsx-xCell_signatures_txt-Unnamed_96
Caption: and innate immunity cells, hematopoietic progenitors, epithelial cells, and extracellular matrix cells (Additional file **3**)  The 489 cell type gene signatures. (XLSX 417 kb)
Genes (65): ABCB4, AKAP3, AP3B2, ATG5, BEX1, CABIN1, CCDC47, CD160, CD96, CHCHD2, COPS6, GIT1, GLT8D1, GORASP2, HKDC1, HMG20B, HMGN4, HPGDS, IL17RC, LILRA2, LILRB2, LIPF, LONRF3, LYVE1, MAN1A1, MAP7D3, MPIG6B, MT1G, NES, NMUR1, NOP10, ORM1, PBK, PGLS, PREB, PTGES3, RANBP3, RANBP9, RAX, RNF34, SCRG1, SEC61A1, SEC61B, SERPINA1, SERPINA5, SH3GL2, SLC6A1, SLCO5A1, SMC5, SPEG, SSX3, STIP1, STRAP, SUCLG1, TGFB2, TMBIM4, TPM1, TRIP4, TULP4, TXNL4B, USP36, WARS1, YIPF2, ZBED2, ZFP30

Column: 13059_2017_1349_MOESM3_ESM.xlsx-xCell_signatures_txt-Unnamed_97
Caption: and innate immunity cells, hematopoietic progenitors, epithelial cells, and extracellular matrix cells (Additional file **3**)  The 489 cell type gene signatures. (XLSX 417 kb)
Genes (65): ABCC9, ADPGK, ALX1, ATF7, ATXN2L, BRSK2, COG4, COPS6, DOLK, ELMO3, FERRY3, FRS2, FTO, GALR2, GFOD2, GGA1, GLIPR1, GLYAT, GNLY, H6PD, HMGN4, KLK14, LILRB4, MAT1A, METAP1, MRPL15, MT1M, MYL12A, NME5, NUAK2, OGFR, PCDH12, PCK1, PCSK6, PDIA6, PKNOX2, PLA2G2A, PRMT8, PUF60, RBM25, REM1, RGS9, RTN3, SERPINA1, SLC1A6, SLC35A5, SLC6A11, SPC25, STUB1, STX8, STYXL1, TASL, TBL2, TESK2, TFG, TMED1, TNFRSF12A, TOM1L2, TPM2, TRPC4, UBXN6, USP48, UTP3, WDR11, ZNF510

Column: 13059_2017_1349_MOESM3_ESM.xlsx-xCell_signatures_txt-Unnamed_98
Caption: and innate immunity cells, hematopoietic progenitors, epithelial cells, and extracellular matrix cells (Additional file **3**)  The 489 cell type gene signatures. (XLSX 417 kb)
Genes (62): ABCB1, ABI2, AHCTF1, ALDH6A1, BTBD1, CDC123, CEPT1, CPSF4, CRISPLD2, CXCR6, DERA, DKKL1, DLGAP5, DNAJC12, DOT1L, DPM1, EMILIN1, F11R, FBXL5, FKBPL, GPNMB, HMGXB3, ICMT, KERA, LEFTY1, LYPLA2, MRPL9, MRPS28, MRS2, MTTP, NGRN, NMUR1, OSBPL9, PADI2, PCCA, PLVAP, PODNL1, PWP1, RAB35, RPL13A, RTN4, SERPINA4, SERPINF2, SHQ1, SLC10A2, SLC13A2, SLC35B1, SLC6A1, SMC2, SORBS2, SPARCL1, SPTBN5, TMEM126B, TNFSF4, TNS4, TXLNA, UCP2, WDR47, WTAP, WWP2, YAP1, ZFTA

Column: 13059_2017_1349_MOESM3_ESM.xlsx-xCell_signatures_txt-Unnamed_99
Caption: and innate immunity cells, hematopoietic progenitors, epithelial cells, and extracellular matrix cells (Additional file **3**)  The 489 cell type gene signatures. (XLSX 417 kb)
Genes (62): ABCB4, ADAMTS8, ADI1, AKAP13, ALS2CL, ANKS1B, ARHGEF11, ARPC2, B3GNT4, CACNA1G, CCNB2, CD2AP, CDC37, CEACAM21, CLEC10A, CLEC4E, COLEC10, COPS8, CPSF1, CREB3L1, CXCR6, FILIP1L, HAMP, HMGN4, IBTK, IFI44, IGF2BP3, KIF21B, LILRA5, MBTPS2, MKRN2, MRPS16, MRTFB, MT1F, MYLK, NAE1, NDOR1, NUDT9, NUP37, PCK1, PHF20L1, POFUT2, PON1, PPFIBP2, PRG4, SERPINF2, SLC13A1, SLC8A1, SNRNP200, SNTG2, SRCAP, TCEAL4, TIMM17B, TMEM115, TMEM9B, TOP3B, TUSC2, UCHL1, VTI1B, WT1, YIPF2, ZNF549

Column: 13059_2017_1349_MOESM3_ESM.xlsx-xCell_signatures_txt-Unnamed_100
Caption: and innate immunity cells, hematopoietic progenitors, epithelial cells, and extracellular matrix cells (Additional file **3**)  The 489 cell type gene signatures. (XLSX 417 kb)
Genes (59): ADM2, AMOTL2, ANGPTL7, ARC, BET1L, CAMKK2, CD160, CDCA3, CLCA4, CLEC1A, CNKSR1, DDX19A, DDX56, EID1, EIF2B5, ERLIN1, FAM107A, FXYD1, GMEB1, GORASP2, HAMP, INA, IQGAP2, ISCU, JMJD6, KANK3, KCNAB2, LMOD1, LONP1, LYPD1, MRPL40, MT1G, MUL1, NID2, NNMT, PAX8, PGRMC1, PLXDC1, PODNL1, PSMD14, PZP, RDH11, RRAS2, RRH, SERP1, SERPINA1, SERPINF1, SLAMF8, SNAP25, SPIN1, SSX5, STK25, STRAP, TAF1B, TIPRL, TMCC2, TMEM33, TREX1, VCAM1

Column: 13059_2017_1349_MOESM3_ESM.xlsx-xCell_signatures_txt-Unnamed_101
Caption: and innate immunity cells, hematopoietic progenitors, epithelial cells, and extracellular matrix cells (Additional file **3**)  The 489 cell type gene signatures. (XLSX 417 kb)
Genes (58): AFG3L2, ARHGEF15, ARHGEF16, BFAR, BTBD8, CALCOCO2, CAPN10, CCL16, CCR9, CD160, CNPY2, DNASE2B, DYSF, ECD, FERRY3, FSTL4, FUBP3, GABARAP, GIMAP6, GIT1, GNLY, GNMT, GP6, GPR85, HDAC11, HS3ST3B1, IFI44L, IFITM1, IGF2BP3, KLRG1, LILRB1, MAP7D3, NFASC, NOP10, NTN1, OLFML2A, ORM1, PC, PLK4, PON1, PSTPIP1, RAB33A, RPL36, SEC61G, SERPINA1, SERPINA4, SLC12A5, SNCG, SVEP1, TAC1, TMED9, TMEM184B, TSLIG3A, TUSC2, VPS33A, WNT5A, ZBTB7A, ZNF444

Column: 13059_2017_1349_MOESM3_ESM.xlsx-xCell_signatures_txt-Unnamed_102
Caption: and innate immunity cells, hematopoietic progenitors, epithelial cells, and extracellular matrix cells (Additional file **3**)  The 489 cell type gene signatures. (XLSX 417 kb)
Genes (56): ABCC8, ABI1, ADAM12, AGTPBP1, BUB3, C19orf53, CD300C, CD96, CEP250, CIAO1, CLEC1B, CORO7, CSPP1, CXCR6, DOC2B, ENTREP3, FBXL8, FHL5, FNDC8, GAS7, GMPR2, GPR162, HNRNPA0, KLHL1, LZTS1, MCTS1, MRS2, NBAS, NRXN3, NSUN3, OTC, PCCA, PDCD10, PLA2G2A, PMPCA, POLR1G, POP4, PXMP2, RALY, RNF167, RPH3A, RRAS2, SERPINF2, SLC2A2, STX12, SULF1, TCEAL4, TLL2, TM9SF1, TMED9, TMEM127, TMEM87A, TUSC2, UBXN6, YAP1, ZZZ3

Column: 13059_2017_1349_MOESM3_ESM.xlsx-xCell_signatures_txt-Unnamed_103
Caption: and innate immunity cells, hematopoietic progenitors, epithelial cells, and extracellular matrix cells (Additional file **3**)  The 489 cell type gene signatures. (XLSX 417 kb)
Genes (55): ACTR10, ADAM19, ADAM30, ALG5, ARHGEF15, ASPN, ATP1B4, BCL2L11, CD101, CD93, CDIPT, CLEC3B, COMMD4, CUX2, DBF4, DCAF7, DHRS7B, DIDO1, ELOVL1, ERAL1, ERP29, FRMPD4, FXYD1, HAMP, ICOS, IKZF3, IL17RC, LAX1, LILRA1, LIMD2, LMOD1, MFAP5, MXRA5, NLGN1, NRXN1, PAH, PARK7, PCDH12, PCK1, PIR, PRDX4, RARRES2, REEP1, SERPINF2, SLC6A1, SPIN1, TAOK3, TCTN2, TINF2, TTLL5, UBXN6, VAMP2, VENTX, WDR46, ZNF446

Column: 13059_2017_1349_MOESM3_ESM.xlsx-xCell_signatures_txt-Unnamed_104
Caption: and innate immunity cells, hematopoietic progenitors, epithelial cells, and extracellular matrix cells (Additional file **3**)  The 489 cell type gene signatures. (XLSX 417 kb)
Genes (55): AAK1, ARPC4, ATG5, ATP10B, ATXN10, BIN2, CD160, CLDN14, CPSF7, CYTH4, CZIB, DLEC1, DNAJC28, DNASE2B, ENPP1, EXOC1, FZD7, GABBR2, GMPPA, GPR63, GRAP2, IFT25, IL17RC, KCMF1, KDELR1, LBX1, LILRB3, LRRC15, METAP2, MMRN1, N4BP3, OASL, PCOLCE2, PON1, RABGEF1, RBP4, SERP1, SERPINA5, SEZ6L, SF3B4, SLC30A5, SLC7A2, SNW1, SP140, SPEN, ST7L, STIP1, SYP, TCTN3, TM9SF1, TMX1, TNFSF10, TNNT2, TTLL5, UBIAD1

Column: 13059_2017_1349_MOESM3_ESM.xlsx-xCell_signatures_txt-Unnamed_105
Caption: and innate immunity cells, hematopoietic progenitors, epithelial cells, and extracellular matrix cells (Additional file **3**)  The 489 cell type gene signatures. (XLSX 417 kb)
Genes (56): ACSBG1, AGGF1, ANKRD28, ARFRP1, ASCC3, ATG5, AURKAIP1, C7orf25, CAPN10, COL5A3, DOT1L, EMCN, GGA2, GNLY, GREM1, GUF1, KDM6B, KIF2C, LAS1L, LILRA2, LRRC15, MRPL22, MYOF, N4BP3, NAALADL1, NCBP2, NCKIPSD, PADI4, PCK1, PRDX4, PROM1, PRPF19, PRRC1, PSMF1, PZP, RARRES2, RGS5, SALL1, SEC24A, SERPINA1, SHANK1, SLC22A1, SLC35A5, SPATA7, SPOCK2, STAB1, STMN4, SULT4A1, TAC1, TBK1, TNFRSF14, TNNT3, TSLIG3A, TULP4, XPOT, ZBTB1

Column: 13059_2017_1349_MOESM3_ESM.xlsx-xCell_signatures_txt-Unnamed_106
Caption: and innate immunity cells, hematopoietic progenitors, epithelial cells, and extracellular matrix cells (Additional file **3**)  The 489 cell type gene signatures. (XLSX 417 kb)
Genes (55): ABCB1, ABT1, ADO, ANKRD1, ARHGEF12, BAG3, BTBD7, CACNA1H, CCL16, CD93, CELA2B, CEP250, CHAF1A, FERRY3, FTCD, HECW1, HMGXB3, HNRNPUL1, HPS4, ICOS, INPP4B, JAKMIP2, KDELR2, KIF26B, MAPKAP1, MCF2L, MS4A6A, NPTN, OGFR, PDE5A, PRRC1, RAMP3, RBP4, SCAP, SDC2, SEC62, SERPINF2, SETBP1, SMC2, SOX18, SPINK1, STAB1, STRN4, STX8, TMEM165, TMEM87A, TNP2, TRAT1, TRIM3, TRIM9, TSSK2, UIMC1, UNC45A, ZC3H7B, ZNF358

Column: 13059_2017_1349_MOESM3_ESM.xlsx-xCell_signatures_txt-Unnamed_107
Caption: and innate immunity cells, hematopoietic progenitors, epithelial cells, and extracellular matrix cells (Additional file **3**)  The 489 cell type gene signatures. (XLSX 417 kb)
Genes (54): ABCB4, ADAM19, ADCK2, ATF6, CA14, CLEC4A, CLIC3, CMPK1, CORIN, CRB1, CXCR6, DLGAP5, ELMO1, EXOC7, FBXO22, G6PC3, GLMN, GLYAT, GOLGA7, GPATCH2, GYG2, IFT38, IKZF3, KLHL18, LILRB2, LRRTM2, MDN1, MMADHC, MRPL40, NEDD4L, PANK3, PCDHA6, PCDHGA11, PON1, PREPL, RER1, ROBO4, RTN4, SALL1, SEC61B, SLC16A8, SLC2A2, SRPX2, SUN1, TAT, TCEAL2, TRA2A, TSPAN7, TTC17, UBN1, USH2A, WWP2, YIPF1, ZNF358

Column: 13059_2017_1349_MOESM3_ESM.xlsx-xCell_signatures_txt-Unnamed_108
Caption: and innate immunity cells, hematopoietic progenitors, epithelial cells, and extracellular matrix cells (Additional file **3**)  The 489 cell type gene signatures. (XLSX 417 kb)
Genes (53): AAK1, ABCB9, ADIPOR1, AKAP13, ANKS1A, BCKDK, CACNA1H, CD300A, CLDN6, CPAP, CSTF2T, EFEMP2, EMILIN1, FBXO24, GMEB1, GPR137, GPR171, IMPACT, IRGQ, KYNU, LAX1, LMAN2, LONRF3, MASP1, MELK, MRTFB, NDUFB11, NPHP4, POFUT2, PPCS, RANBP6, RWDD1, SDC2, SEC61A1, SERPINA1, SERPINA7, SHISA6, SIN3B, SKIC3, SLC6A1, SNAP91, TDRD7, TMEM50A, TNFRSF13B, TRAIP, TRPC3, TTLL5, TUBA8, UBIAD1, UQCRQ, VPREB1, VPS35L, ZMYND11

Column: 13059_2017_1349_MOESM3_ESM.xlsx-xCell_signatures_txt-Unnamed_109
Caption: and innate immunity cells, hematopoietic progenitors, epithelial cells, and extracellular matrix cells (Additional file **3**)  The 489 cell type gene signatures. (XLSX 417 kb)
Genes (53): ABCB9, ADAT1, CACNG3, CACNG5, CASS4, CCDC40, CHST5, CLDN1, COQ6, CPA4, CXCL13, DAAM2, DIRAS3, DNAJC16, FAM32A, G3BP2, GPR132, HAMP, INTS11, KCTD2, LYZL6, METTL9, MMADHC, NCKAP1, NPHP4, PLK4, PMFBP1, POMGNT1, PRRC1, PZP, RALY, RCAN2, RNF186, SACM1L, SAFB2, SCRG1, SELENOP, SERPINA4, SIN3B, SLC10A1, SLC13A4, SLC16A6, SLC7A2, STAB1, TIMM22, TM2D1, TMED10, TRAPPC4, TREX1, UGT2B4, ZNF16, ZNF208, ZNF471

Column: 13059_2017_1349_MOESM3_ESM.xlsx-xCell_signatures_txt-Unnamed_110
Caption: and innate immunity cells, hematopoietic progenitors, epithelial cells, and extracellular matrix cells (Additional file **3**)  The 489 cell type gene signatures. (XLSX 417 kb)
Genes (50): AIPL1, APOL1, ARL2BP, ATP13A1, CACNG4, CAND1, CCL27, CEP57, CHST12, COPZ2, CRLF1, CTDSP1, DIRAS3, DNAJC13, DNASE2B, DNPEP, EPN2, EXOC5, GABARAP, HARS2, HNRNPA3, IPCEF1, KCNAB1, KCTD2, KDELR2, KIF14, L1TD1, MCTS1, MDN1, MRPL17, MTO1, NRBP1, OR7A5, POP4, RET, RIGI, RLIM, SERPINF2, SLC22A1, SLC2A2, SLC49A3, TMED7, TMEM39A, TPX2, TUBA1B, UBE2L6, UBQLN2, VPS54, YIF1B, ZNF214

Column: 13059_2017_1349_MOESM3_ESM.xlsx-xCell_signatures_txt-Unnamed_111
Caption: and innate immunity cells, hematopoietic progenitors, epithelial cells, and extracellular matrix cells (Additional file **3**)  The 489 cell type gene signatures. (XLSX 417 kb)
Genes (50): ACTR10, ADCK2, AKAP8L, AP3B2, ARPP19, BEST2, CA14, COL5A3, CSTF2T, DACT1, DCLRE1A, DCTN4, DHRS3, EDC4, FBXO3, FCF1, FXYD1, GLOD4, HRH4, HSD17B6, IL32, IQSEC3, ITM2A, KIAA1614, KLHL12, LMBR1L, LSM14A, MATR3, MMRN2, MRPL15, MTCH1, MTHFD2, NCDN, PDLIM3, POFUT1, PRG3, RNASE4, RPH3A, SETD3, SLC24A2, SLC30A4, SLC6A1, SPINK1, SRRT, STMN2, TRIM32, UFSP2, WASHC4, WDR45, YIF1A

Column: 13059_2017_1349_MOESM3_ESM.xlsx-xCell_signatures_txt-Unnamed_112
Caption: and innate immunity cells, hematopoietic progenitors, epithelial cells, and extracellular matrix cells (Additional file **3**)  The 489 cell type gene signatures. (XLSX 417 kb)
Genes (51): ABCB11, ACBD3, ADAMTS2, ADAT1, ARL2BP, CCDC88A, CCL16, CD93, CISD1, CLEC1A, CNIH4, COPS4, COPS8, DBF4, DKKL1, EDA2R, FAM120A, FAM124B, FBXO9, FCF1, FGF23, G6PC3, HIGD2A, KLK8, MTCH1, NSUN3, PCSK1N, PDLIM7, PIP5K1B, PON1, RANBP9, RWDD1, SAR1A, SCAMP2, SCARA3, SEC24A, SEC63, SLC10A1, SLC7A11, SOX13, SPP1, STAP1, STX12, SUN1, TAB1, TAT, TMEM184B, TRAPPC2L, TRMT2A, TXNL4B, WDFY3

Column: 13059_2017_1349_MOESM3_ESM.xlsx-xCell_signatures_txt-Unnamed_113
Caption: and innate immunity cells, hematopoietic progenitors, epithelial cells, and extracellular matrix cells (Additional file **3**)  The 489 cell type gene signatures. (XLSX 417 kb)
Genes (50): AHDC1, AKR1D1, ARPC2, ARPC4, CCDC40, CLDN17, CLEC1A, DCLRE1B, DDX47, DDX56, ELOVL1, ERLIN1, FBXO21, FNDC3A, KCNMB4, LMTK1, LRRC3, LTB4R2, METTL3, MGAT4A, MKRN2, MTCH1, MTCH2, MXRA8, NCAPD3, NEU3, PAPPA2, PPP1R3C, PRKD3, PROZ, RNF11, RPH3AL, RPUSD2, RSL24D1, SEL1L, SEMA3E, SERPINA7, SIK3, SLC22A1, SPARCL1, SPEN, SPIN1, STIP1, TBC1D16, TCL1A, THAP10, TMED7, TRAPPC4, TRMT2A, ZBTB7A

Column: 13059_2017_1349_MOESM3_ESM.xlsx-xCell_signatures_txt-Unnamed_114
Caption: and innate immunity cells, hematopoietic progenitors, epithelial cells, and extracellular matrix cells (Additional file **3**)  The 489 cell type gene signatures. (XLSX 417 kb)
Genes (48): ADAMTS3, ADI1, BCAS2, BFAR, BMP10, CCDC90B, CDC40, CIAPIN1, DCTN5, DDX47, DNAI1, ERC1, GABARAPL2, H2BC13, HEPH, IFIT5, ISG15, KDELR1, KIF2C, KYNU, LILRB1, MBTPS2, MOSPD3, MTCH2, OLFML3, PPFIA2, PRKD2, PROX1, PRX, RAD50, RALY, RNF167, RPUSD2, SCG3, SEC11A, SETX, SLC1A1, SLC30A5, SPAG5, SPINK1, SRRT, STX17, SULT2A1, TSPAN13, TXN2, UGT2B4, VPS4A, ZNF426

Column: 13059_2017_1349_MOESM3_ESM.xlsx-xCell_signatures_txt-Unnamed_115
Caption: and innate immunity cells, hematopoietic progenitors, epithelial cells, and extracellular matrix cells (Additional file **3**)  The 489 cell type gene signatures. (XLSX 417 kb)
Genes (48): ACAP2, APOL1, AZIN1, CD300C, CNKSR2, DNAJA2, EIF3L, FAF1, FBXL8, FN3K, GAL3ST1, GMPR2, GPKOW, GREB1, HUNK, IBTK, KDM6B, MAGEF1, MAPKAP1, MAST1, MBOAT7, MRC2, NPTN, PCDH12, PGLS, PSMD14, PXMP2, QPCT, RASL10A, RCN3, SERINC3, SLC2A2, SNX13, SPP1, SRPRB, STX18, SYNJ1, TAT, TM4SF5, TOR1AIP1, UCHL5, UNC5C, VPREB3, VPS4A, WDR11, YIF1B, ZDHHC24, ZFTA

Column: 13059_2017_1349_MOESM3_ESM.xlsx-xCell_signatures_txt-Unnamed_116
Caption: and innate immunity cells, hematopoietic progenitors, epithelial cells, and extracellular matrix cells (Additional file **3**)  The 489 cell type gene signatures. (XLSX 417 kb)
Genes (48): ABCB11, ACBD3, ACTR10, AKR1D1, ANAPC2, ATP6V1D, C7orf25, CACNA1G, FAIM2, FKBP10, FSCN3, GANAB, GFPT2, GLMN, HDHD5, HSD17B6, KLRG1, LILRB5, LONRF3, MAEA, MLH3, NEU3, NR1H4, OS9, P2RY13, PADI4, PODXL2, POM121L2, PRDM14, PRKD2, RARRES2, RWDD1, SERPINA7, SIPA1L3, SIT1, SLC10A1, SLC39A6, SPOCK2, SPTBN5, STAB1, TCTN3, THUMPD1, TINF2, TRNAU1AP, WDR13, ZFYVE16, ZMYM1, ZNF771

Column: 13059_2017_1349_MOESM3_ESM.xlsx-xCell_signatures_txt-Unnamed_117
Caption: and innate immunity cells, hematopoietic progenitors, epithelial cells, and extracellular matrix cells (Additional file **3**)  The 489 cell type gene signatures. (XLSX 417 kb)
Genes (47): ABCB11, ADAM7, ARHGAP26, ASTE1, ATG9A, C7orf25, CD96, CLSTN2, DDN, EIF2AK1, EMCN, FBXL4, FBXO11, GAPDHS, HS3ST3A1, IMP3, INA, KBTBD11, KLHL18, MAGEF1, MRPS28, NECAP2, NXF3, PARD6A, POMP, PPIH, PUF60, RAB35, RBP4, RNF144A, RUVBL2, RWDD1, SCFD1, SLC17A4, SLC22A1, STX12, SULT2A1, TAS2R14, TBC1D10B, TCEAL4, TDO2, TMED10, TREM1, TRMT112, TUT1, VSX1, ZBTB32

Column: 13059_2017_1349_MOESM3_ESM.xlsx-xCell_signatures_txt-Unnamed_118
Caption: and innate immunity cells, hematopoietic progenitors, epithelial cells, and extracellular matrix cells (Additional file **3**)  The 489 cell type gene signatures. (XLSX 417 kb)
Genes (46): ABCB9, ABCF3, ACTL7A, AHNAK, AKAP4, ANAPC2, ANKS1A, ARHGAP15, ATP6V1D, BTBD1, CACNA2D2, CALY, CHD9, CHST8, CMPK1, EDIL3, EMILIN1, EXOC7, FBXO22, FOXD3, FSTL4, GIT1, GPKOW, HS3ST3A1, MIOS, MORC1, MRPL9, MYOF, OGFR, PCDHGB5, PFDN6, PGLS, PROZ, SALL1, SF3B4, SLC17A2, SPINK1, TAT, TBC1D17, TFPI, TPX2, TRIM14, UFC1, WNT16, XYLT1, ZNF117

Column: 13059_2017_1349_MOESM3_ESM.xlsx-xCell_signatures_txt-Unnamed_119
Caption: and innate immunity cells, hematopoietic progenitors, epithelial cells, and extracellular matrix cells (Additional file **3**)  The 489 cell type gene signatures. (XLSX 417 kb)
Genes (47): ACTL6B, ALDH1A2, BTBD8, CDH19, CHMP4A, CHST12, CPNE6, DNAJC13, ERGIC3, ETAA1, FAM32A, FTO, GLT8D2, GPKOW, GPR171, HMGN4, HP1BP3, HPS5, ISCU, KYNU, LRRC17, LSM1, MAP4K5, MRPL15, NCDN, PCDHGA1, PDIA2, PTPRT, REC8, RPS6KC1, SDC2, SERPINA7, SLC35E1, SLC38A12, SLCO1B1, SLCO1C1, SOX18, SPATS2, SPP2, TACC3, TM2D1, TM4SF4, TRAPPC4, UBR2, ZC3HAV1, ZEB2, ZKSCAN3

Column: 13059_2017_1349_MOESM3_ESM.xlsx-xCell_signatures_txt-Unnamed_120
Caption: and innate immunity cells, hematopoietic progenitors, epithelial cells, and extracellular matrix cells (Additional file **3**)  The 489 cell type gene signatures. (XLSX 417 kb)
Genes (46): ACSL6, AHDC1, ARL4C, BTN3A3, CABP5, CNIH4, DDA1, DDX4, EID1, EIF3M, FAM120A, FARP2, FBXL5, GATAD2A, GNLY, GPR173, MPIG6B, NXPH3, OSTM1, PDE11A, PHOX2B, PNMA3, RAB33A, RABGEF1, RACGAP1, RNF11, RNPEPL1, ROBO4, RTRAF, SEC61G, SELENBP1, SIN3B, SLC12A8, SLC22A7, SLC2A2, SLC49A3, SNW1, SPATS2, SULT2A1, SVEP1, TDO2, TREX1, TTR, UBE2Q1, UFC1, ZC3H14

Column: 13059_2017_1349_MOESM3_ESM.xlsx-xCell_signatures_txt-Unnamed_121
Caption: and innate immunity cells, hematopoietic progenitors, epithelial cells, and extracellular matrix cells (Additional file **3**)  The 489 cell type gene signatures. (XLSX 417 kb)
Genes (47): AMBRA1, ANO2, ANP32B, CLEC1A, CREB3L1, CUTA, DCTPP1, DNAJC13, EIF3K, F11R, FAIM2, FBXO38, G6PC3, GADD45G, MIS12, MRPL20, MSLN, MYL9, NPTN, NRXN3, OTULINL, PODNL1, PTPN18, RAX, RNF167, SAC3D1, SAR1A, SCRG1, SEZ6L, SLC25A32, SLC25A38, SLC43A3, SLC6A1, SMC2, TAT, TBX21, TFEC, TM4SF4, TM4SF5, TMED9, TMEM59L, TNFRSF13B, UGT2B4, ULK4, USP36, WASL, XYLB

Column: 13059_2017_1349_MOESM3_ESM.xlsx-xCell_signatures_txt-Unnamed_122
Caption: and innate immunity cells, hematopoietic progenitors, epithelial cells, and extracellular matrix cells (Additional file **3**)  The 489 cell type gene signatures. (XLSX 417 kb)
Genes (47): ATP6V0A4, B3GALT5, C6orf62, CCDC121, CIZ1, COL5A3, CXCR6, CYSLTR2, DEF8, ELAC2, ERGIC3, FNDC3A, GMIP, GPR171, HDHD5, HTR3B, IMP3, IMPACT, KLK14, LRRN3, LRTM1, LYPD1, MAGT1, MAP7D1, MRPS16, NAMPT, NR1H4, NRXN1, POLA2, QRSL1, RAB21, RIPOR1, SERPINA7, SIGLEC9, SLC10A1, SLC38A3, SMPX, SND1, SPON2, TBC1D16, TBL3, TCEAL4, TOR1AIP1, TSSK2, TTR, UGT2B15, WASHC4

Column: 13059_2017_1349_MOESM3_ESM.xlsx-xCell_signatures_txt-Unnamed_123
Caption: and innate immunity cells, hematopoietic progenitors, epithelial cells, and extracellular matrix cells (Additional file **3**)  The 489 cell type gene signatures. (XLSX 417 kb)
Genes (45): AKAP7, CDON, CDV3, CLEC1A, COQ2, DENND1A, DERA, DIPK2B, DLC1, EXOC2, FHL5, FNBP1L, GMEB1, GPRC5D, HSPB7, IRF2BP1, KDM6B, LMOD1, MRPS28, MRPS33, NEUROD4, PLXNC1, POSTN, PPIL2, RASIP1, RIC8A, RIOK2, SLC17A4, SLC22A1, SLC24A2, SLC27A5, SUN1, SVEP1, TBC1D9B, TBX21, TFR2, TNFRSF12A, UBA5, UGT2B4, USP39, USP48, VIL1, WDR73, ZBTB32, ZNF639

Column: 13059_2017_1349_MOESM3_ESM.xlsx-xCell_signatures_txt-Unnamed_124
Caption: and innate immunity cells, hematopoietic progenitors, epithelial cells, and extracellular matrix cells (Additional file **3**)  The 489 cell type gene signatures. (XLSX 417 kb)
Genes (47): ABRAXAS2, ADM2, BFAR, CDKN2AIP, DAZAP1, ENOX1, ERC1, GABBR2, GEMIN7, GIT1, GLT8D1, GORASP2, GPKOW, HMG20B, IFT56, KLHDC4, LIPT1, MYL9, NES, NR1I3, NUSAP1, OSBPL9, PCTP, PI15, PLK4, PTGES3, RDH11, RIN2, SAMSN1, SIK3, SLC17A2, SLC27A2, SLC30A10, SLC61A1, SMAP1, SOSTDC1, SPINK1, SPTBN5, THPO, TMEM184B, TMEM39B, TUBG2, UGT2B15, VENTX, VTN, WSB2, ZDHHC24

Column: 13059_2017_1349_MOESM3_ESM.xlsx-xCell_signatures_txt-Unnamed_125
Caption: and innate immunity cells, hematopoietic progenitors, epithelial cells, and extracellular matrix cells (Additional file **3**)  The 489 cell type gene signatures. (XLSX 417 kb)
Genes (46): ACOX2, AGPAT5, AMBRA1, ANAPC13, BIN3, CCNP, CHST8, CLPX, DNAI1, DNM3, GLIPR1, GMPR2, GP6, GPRASP1, GPSM3, HAAO, HDHD5, HEYL, IFITM2, IFT46, LAP3, LRRC59, MAST2, MED13L, MGRN1, MMRN2, MRPL15, MS4A6A, NR2E3, POP4, PRMT7, SLC17A7, SLC25A32, SLCO1B1, SPP1, TESK2, TMED9, TMPRSS2, TTC22, UCHL5, VIL1, VPS4A, ZCCHC4, ZMYND10, ZNF358, ZNF549

Column: 13059_2017_1349_MOESM3_ESM.xlsx-xCell_signatures_txt-Unnamed_126
Caption: and innate immunity cells, hematopoietic progenitors, epithelial cells, and extracellular matrix cells (Additional file **3**)  The 489 cell type gene signatures. (XLSX 417 kb)
Genes (46): ADAMTS12, AKR1D1, AP1AR, ARMC7, ARPP19, CCDC33, CHMP4A, CIAO2B, CLEC1B, CNIH4, CRTAM, EML3, EXOC2, FAM124B, FAM174C, FOXB1, GPNMB, JAKMIP2, KLHDC4, KLHL11, KMO, LARP7, MTMR14, NFU1, NKIRAS2, NPLOC4, PADI2, PAPOLA, PCDH12, PCDH17, PGLYRP4, POSTN, SAMSN1, SEC11A, SHC2, SLC22A7, SLC45A2, SNX13, SRPRB, SSX3, TBL2, TDRD7, TIPRL, TSLIG3A, TTPA, VTN
